Gene lists read by software from the paper's tables and supplementary files (Rummagene). Names were converted to human gene symbols, whatever the organism studied; row order is not kept.

Genes (8): ACTC1, MYBPC3, MYH7, MYL2, MYL3, TNNI3, TNNT2, TPM1
Column: jmedgenet-2012-101270.nxml--Gene; jmedgenet-2012-101270.pdf-5-Unnamed_0
Caption: disease-causing mutation in PKP2, and seven disease-causing mutations in 12 patients—5%—in ion-channel disease genes; **table 7**  Number of distinct rare variants in genes associated with arrhythmogenic cardiomyopathy and ion channel diseaseMisssense variants predicted to be pathogenic in silicoGenes associated with arrhythmogenic cardiomyopathyDSC2DSG2PKP2DSPJUPTMEM43TGF-β3SubtotalGenes associated with ion-channel diseaseKCNQ1KCNH2SCN5AKCNE1KCNE2KCNJ2ANK2CASQ2CAV3RYR2TOTAL

Genes (36): ACTC1, CASQ2, CAV3, CSRP3, DES, DSC2, DSG2, DSP, JUP, KCNE1, KCNE2, KCNH2, KCNJ2, KCNQ1, LDB3, LMNA, MYBPC3, MYH6, MYH7, MYL2, MYL3, PDLIM3, PKP2, PKP4, PLEC, PLN, PNN, RBM20, RYR2, SCN5A, TNNC1, TNNI3, TNNT2, TPM1, TTN, VCL
Column: jmedgenet-2012-101270.nxml--Ensembl_number; jmedgenet-2012-101270.pdf-0-Unnamed_0

Genes (8): ACTC1, ANK2, CASQ2, CAV3, CSRP3, DES, DSC2, DSG2
Column: jmedgenet-2012-101270-s2.pdf-0-Gene
Caption: Web tables

Genes (9): DSG2, DSP, JUP, KCNE1, KCNH2, KCNQ1, LDB3, LMNA, MYBPC3
Column: jmedgenet-2012-101270-s2.pdf-1-DSG2
Caption: Web tables

Genes (9): MYH7, MYL2, MYL3, PDLIM3, PKP2, PKP4, PLN, PNN, RBM20
Column: jmedgenet-2012-101270-s2.pdf-8-MYH7
Caption: Web tables

Genes (8): RBM20, RYR2, SCN5A, TCAP, TMEM43, TNNI3, TNNT2, TPM1
Column: jmedgenet-2012-101270-s2.pdf-10-RBM20
Caption: Web tables

Genes (19): ACTC1, CSRP3, DES, LDB3, LMNA, MYBPC3, MYH6, MYH7, MYL2, MYL3, PDLIM3, PLN, RBM20, TCAP, TNNC1, TNNI3, TNNT2, TPM1, VCL
Column: jmedgenet-2012-101270-s2.pdf-17-Unnamed_0
Caption: Web tables

Genes (17): ANK2, CASQ2, CAV3, DSC2, DSG2, DSP, JUP, KCNE1, KCNE2, KCNH2, KCNJ2, KCNQ1, PKP2, RYR2, SCN5A, TGFB3, TMEM43
Column: jmedgenet-2012-101270-s2.pdf-18-Unnamed_0
Caption: Web tables

Genes (19): ANK2, DES, DSG2, DSP, LDB3, LMNA, MYBPC3, MYH6, MYH7, MYL2, PKP2, PKP4, PLN, RBM20, SCN5A, TCAP, TMEM43, TNNT2, TTN
Column: jmedgenet-2012-101270-s2.pdf-19-Gene
Caption: Web tables

Genes (16): CSRP3, DES, DSC2, DSG2, DSP, MYBPC3, MYH6, MYH7, MYL2, PKP2, SCN5A, TNNI3, TNNT2, TPM1, TTN, VCL
Column: jmedgenet-2012-101270-s2.pdf-20-TTN
Caption: Web tables

Genes (16): CASQ2, DSG2, DSP, LDB3, MYBPC3, MYH6, MYH7, MYL2, PDLIM3, PKP2, RBM20, RYR2, TMEM43, TNNI3, TNNT2, TTN
Column: jmedgenet-2012-101270-s2.pdf-21-VCL
Caption: Web tables

Genes (15): ANK2, CASQ2, DES, DSC2, DSG2, DSP, KCNQ1, LDB3, MYBPC3, MYH7, PKP2, PKP4, RBM20, TNNT2, TTN
Column: jmedgenet-2012-101270-s2.pdf-22-TTN
Caption: Web tables

Genes (14): ANK2, CAV3, DSG2, DSP, MYBPC3, MYH6, MYH7, PDLIM3, PKP4, PNN, RBM20, RYR2, TCAP, TTN
Column: jmedgenet-2012-101270-s2.pdf-23-CASQ2
Caption: Web tables

Genes (15): ANK2, CASQ2, CSRP3, DSC2, DSP, JUP, MYBPC3, MYH6, MYH7, PLN, RBM20, RYR2, SCN5A, TTN, VCL
Column: jmedgenet-2012-101270-s2.pdf-24-MYH6
Caption: Web tables

Genes (19): ANK2, CSRP3, DSP, KCNE1, KCNH2, KCNQ1, MYBPC3, MYH6, MYH7, MYL3, PKP2, PKP4, RBM20, RYR2, SCN5A, TMEM43, TNNT2, TPM1, TTN
Column: jmedgenet-2012-101270-s2.pdf-25-MYH7
Caption: Web tables

Genes (13): ANK2, DSC2, DSG2, DSP, KCNE1, KCNQ1, MYBPC3, MYH6, PNN, RBM20, TNNI3, TNNT2, TTN
Column: jmedgenet-2012-101270-s2.pdf-26-TTN
Caption: Web tables

Genes (16): ANK2, CSRP3, DSC2, DSG2, DSP, JUP, MYBPC3, MYH6, MYH7, MYL3, PKP4, PLN, RBM20, TNNT2, TTN, VCL
Column: jmedgenet-2012-101270-s2.pdf-27-TTN
Caption: Web tables

Genes (19): ANK2, CASQ2, CAV3, CSRP3, DSC2, DSP, KCNH2, KCNQ1, MYBPC3, MYH6, MYH7, MYL2, PKP2, PKP4, RBM20, RYR2, TNNT2, TPM1, TTN
Column: jmedgenet-2012-101270-s2.pdf-28-TTN
Caption: Web tables

Genes (13): ANK2, DSC2, DSG2, DSP, MYBPC3, MYH6, MYH7, PLN, RBM20, SCN5A, TPM1, TTN, VCL
Column: jmedgenet-2012-101270-s2.pdf-29-DSP
Caption: Web tables

Genes (16): ANK2, CASQ2, CAV3, DSC2, DSG2, DSP, JUP, KCNE1, KCNE2, KCNH2, KCNJ2, KCNQ1, PKP2, RYR2, SCN5A, TMEM43
Column: jmedgenet-2012-101270.pdf-7-Unnamed_0

Paper: PMC3607113
